Gene lists read by software from the paper's tables and supplementary files (Rummagene). Names were converted to human gene symbols, whatever the organism studied; row order is not kept.

Genes (10): BRINP1, MCCC1, NUCKS1, USP24, TMEM175, CYP17A1, SPPL2C, MAPT, PRKN, SNCA
Column: Data_Sheet_1.xlsx-Supplementary_Table_1-Unnamed_2
Caption: large GWAS meta-analysis studies for PD in the European population were selected for genotyping (**Supplementary Table 1**)  Click here for additional data file

Genes (9): CYP17A1, MAPT, USP24, PRKN, SNCA, MCCC1, BRINP1, TMEM175, NUCKS1
Column: Data_Sheet_1.xlsx-Supplementary_Table_9-Unnamed_1
Caption: large GWAS meta-analysis studies for PD in the European population were selected for genotyping (**Supplementary Table 1**)  Click here for additional data file

Paper: PMC6812688
